Source: Rummagene, which extracts columns of genes from supplementary tables. Genes are given as human symbols even where the study used another organism, and not in the table's order.

Genes (2395): AAK1, AAMDC, AARSD1, AASDHPPT, ABCA5, ABCB8, ABCC5, ABCD2, ABCD4, ABCE1, ABCF3, ABHD10, ABHD11, ABHD16A, ABHD18, ABHD3, ABI1, ABI2, ABLIM1, ABRAXAS1, ACAA1, ACAD10, ACAD8, ACADSB, ACADVL, ACAP1, ACAT1, ACBD5, ACBD6, ACCS, ACIN1, ACLY, ACP5, ACSF3, ACSL5, ACTR1A, ACTR3B, ACTR8, ACVR2A, ACYP1, ACYP2, ADA, ADAM15, ADCK2, ADCY7, ADGRE5, ADGRG5, ADHFE1, ADIPOR2, ADRM1, AFAP1, AFG1L, AFG2B, AGO3, AHCTF1, AK2, AK3, AKAP10, AKAP11, AKAP7, AKR1A1, AKT1, ALAS1, ALDH3A2, ALG11, ALG13, ALG14, ALG3, ALG6, ALG8, ALKBH1, ALKBH3, AMBRA1, AMIGO2, AMMECR1, ANAPC10, ANAPC16, ANAPC4, ANAPC7, ANGEL1, ANGEL2, ANK3, ANKAR, ANKEF1, ANKMY1, ANKMY2, ANKRA2, ANKRD10, ANKRD11, ANKRD12, ANKRD17, ANKRD31, ANKRD36, ANKRD36B, ANKRD36C, ANKRD55, ANKZF1, ANO9, ANXA2, ANXA5, ANXA7, AOAH, AP1G1, AP1G2, AP2B1, AP3M1, AP3M2, AP3S2, AP4B1, AP5M1, APAF1, APBB1IP, APEH, APEX2, APH1A, API5, APLP2, APMAP, APOBEC3D, APOBEC3H, APOL3, APOO, APTX, ARAP1, ARAP2, ARB2A, ARFGAP2, ARFIP2, ARGLU1, ARHGAP1, ARHGAP15, ARHGAP25, ARHGAP27, ARHGEF1, ARHGEF3, ARHGEF7, ARID1A, ARID4A, ARIH2, ARL13B, ARL16, ARL17A, ARMC6, ARMC8, ARMCX5, ARMCX5-GPRASP2, ARMCX6, ARNT, ARPC2, ARPC4-TTLL3, ARRB2, ARSA, ARSG, ASCC1, ASCC2, ASF1B, ASL, ASPH, ASPSCR1, ASTE1, ASXL1, ATAD2B, ATAD5, ATAT1, ATF7IP, ATF7IP2, ATG10, ATG12, ATG13, ATG4C, ATG7, ATM, ATP11B, ATP2A3, ATP2B1, ATP5MG, ATP5PB, ATP6V0B, ATP6V1H, ATP8A1, ATP9B, ATPSCKMT, ATR, ATRX, ATXN1, ATXN2, ATXN2L, ATXN3, ATXN7L1, ATXN7L2, AUH, AXIN1, AXIN2, B4GALT3, BABAM2, BAG1, BAG4, BAG6, BAIAP2, BAZ2A, BAZ2B, BCAP29, BCAS2, BCAS3, BCL2L1, BCLAF1, BCO2, BCOR, BDH2, BDP1, BEND5, BFAR, BICDL1, BID, BIN1, BIN3, BIRC6, BLOC1S6, BLTP1, BLVRA, BOD1L1, BORA, BORCS8-MEF2B, BPGM, BPHL, BPTF, BRCC3, BRD1, BRD10, BRD7, BRD8, BRMS1L, BROX, BTAF1, BTBD10, BTBD8, BTG3, BTN3A2, BUD23, C12orf42, C1D, C1GALT1, C1orf159, C1orf162, C1orf50, C1orf54, C21orf91, C2CD3, C2CD5, C2orf15, C2orf68, C2orf92, C5orf22, C6orf52, C6orf62, C8orf76, C9orf72, CA5B, CABIN1, CACNA2D4, CALM1, CALML4, CALU, CAMK2G, CAMKMT, CAMLG, CAMTA1, CAP1, CAPN10, CAPN12, CAPN3, CAPRIN2, CARD16, CARD19, CARD6, CARD8, CARF, CARM1, CARS2, CASK, CASP10, CASP2, CASP3, CASP6, CASP8, CASP8AP2, CAST, CASTOR1, CAT, CATSPERB, CBL, CBLB, CBR4, CBY1, CCAR1, CCDC125, CCDC126, CCDC14, CCDC141, CCDC144A, CCDC146, CCDC15, CCDC163, CCDC18, CCDC180, CCDC25, CCDC57, CCDC66, CCDC7, CCDC81, CCDC88C, CCDC93, CCL28, CCL4, CCM2, CCNC, CCNL1, CCNL2, CCNT1, CCNT2, CCP110, CCR6, CCT5, CD101, CD1C, CD2, CD200R1, CD244, CD3D, CD44, CD46, CD47, CD53, CD59, CD74, CD96, CDC14A, CDC14B, CDC23, CDC26, CDC42, CDC42SE2, CDH23, CDK10, CDK13, CDK20, CDK5RAP1, CDK5RAP2, CDKL1, CEACAM21, CELF2, CENATAC, CENPC, CENPK, CENPL, CENPM, CENPU, CEP135, CEP162, CEP164, CEP170, CEP290, CEP295, CEP350, CEP57, CEP63, CEP83, CEP85L, CERS5, CES2, CES4A, CFAP44, CFDP1, CFH, CHAF1B, CHCHD6, CHD1, CHD3, CHD9, CHEK2, CHFR, CHID1, CHMP4A, CHMP7, CHP1, CHURC1, CIDEB, CILK1, CIRBP, CISD3, CKLF, CLASP1, CLCC1, CLCN3, CLDN15, CLEC7A, CLIP1, CLK1, CLK2, CLK3, CLK4, CLN5, CLSTN1, CLYBL, CMC1, CMC2, CMTM7, CNDP2, CNKSR2, CNN2, CNOT1, CNOT10, CNOT2, CNOT4, CNST, CNTRL, COA1, COA4, COASY, COLGALT1, COMMD4, COMMD9, COPA, COPB2, COPS3, COPS7B, COQ4, COQ5, COQ6, COX11, COX15, COX20, CPLANE1, CPNE1, CPSF7, CRCP, CREB1, CREB3L2, CREBBP, CREBZF, CREM, CRYZ, CSAD, CSE1L, CSNK1A1, CSNK1G1, CSNK2A1, CSPP1, CSTF2, CTBS, CTC1, CTNNA1, CTNND1, CTR9, CTSB, CTSC, CTSH, CUL4B, CUL5, CUL9, CUTC, CWF19L1, CWF19L2, CYBC1, CYLD, CYP20A1, CYRIB, CYTH1, CYTH4, D2HGDH, DAG1, DAGLB, DAZAP1, DBR1, DBT, DCAF1, DCAF11, DCAF16, DCAF6, DCAF8, DCAKD, DCLRE1B, DCLRE1C, DCP2, DCTD, DCUN1D4, DDR1, DDX1, DDX17, DDX20, DDX3X, DDX43, DDX46, DDX50, DDX55, DDX60L, DECR1, DEDD, DEDD2, DENND10, DENND4A, DENND4C, DENND6B, DEPDC5, DERL2, DGKA, DGKE, DGLUCY, DGUOK, DHDDS, DHODH, DHRS12, DHRS3, DHX16, DHX34, DHX36, DIAPH2, DIMT1, DIP2A, DIS3L, DISP1, DLEC1, DLG1, DLG5, DLGAP4, DMAC2, DMKN, DMTF1, DMXL1, DNAAF11, DNAAF2, DNAJA1, DNAJB14, DNAJC24, DNAJC27, DNAJC4, DNM1L, DOCK10, DOCK11, DOCK2, DOCK8, DOK2, DOLPP1, DOP1A, DPAGT1, DPEP2, DPF2, DPH2, DPH3, DPH5, DPM1, DPP4, DPP8, DPP9, DPY19L4, DPYD, DRAM2, DROSHA, DTNB, DTNBP1, DTWD1, DTX2, DTYMK, DUSP11, DUSP22, DXO, DYM, DYNC2I1, DYNLL1, DYRK1A, DYRK4, EAF2, ECHDC1, ECHDC2, ECSIT, EDC3, EDEM2, EDRF1, EED, EEF1A1, EEF1AKMT2, EEF1D, EEF1E1, EEF1G, EFCAB13, EFCAB14, EFHC1, EFTUD2, EGLN1, EGLN2, EHMT1, EIF1, EIF2AK1, EIF2AK2, EIF2B3, EIF2B5, EIF2D, EIF3I, EIF3M, EIF4A2, EIF4G1, EIF4G3, EIF5, ELF1, ELF2, ELMO2, ELMOD3, ELOA, ELOC, ELP3, ELP5, EML2, EMSY, ENDOV, ENOSF1, ENOX2, ENPP5, ENTPD6, EPB41, EPB41L2, EPHB6, EPHX2, EPS15, EPS15L1, EPSTI1, ERAP2, ERBIN, ERC1, ERCC6, ERG28, ERMARD, ERP29, ERP44, ESCO1, ETF1, ETFA, ETV7, EWSR1, EXOC2, EXOC7, EXOG, EXOSC1, EXOSC10, EXOSC9, EYA3, EZH1, FAAH2, FAHD2A, FAM107B, FAM111A, FAM120AOS, FAM120B, FAM124B, FAM135A, FAM13A, FAM13B, FAM149B1, FAM161A, FAM193A, FAM193B, FAM204A, FAM217B, FAM221A, FAM222B, FAM228B, FAM24B, FAM76A, FAM76B, FAN1, FAR2, FARS2, FARSB, FAS, FASTKD2, FASTKD4, FBXL4, FBXO3, FBXO4, FBXO42, FBXW4, FBXW7, FCGR2A, FCGRT, FCMR, FCRL6, FDPS, FGD3, FGGY, FHOD1, FIG4, FIP1L1, FKBP5, FKBP7, FKTN, FLCN, FLNA, FLNB, FLT3LG, FLYWCH1, FLYWCH2, FMNL1, FNBP1, FNBP1L, FNDC3A, FOXN2, FOXN3, FOXP3, FOXRED1, FRA10AC1, FRG1, FRMD4B, FRS2, FRYL, FSD1L, FUBP1, FUS, FXR1, FYB1, FYN, FYRD1, G3BP2, G6PC3, GABPB1, GABPB2, GALM, GALNT11, GALNT7, GALT, GAPVD1, GART, GBE1, GBF1, GBP3, GBP5, GCC2, GCH1, GDAP2, GDE1, GDPGP1, GEMIN2, GFM1, GGA3, GGACT, GGCT, GGPS1, GGT1, GIGYF2, GIMAP6, GINM1, GIT2, GK, GKAP1, GLB1, GLE1, GLMN, GLMP, GLT8D1, GLYR1, GMFB, GMPPA, GMPR2, GNAS, GNL2, GNLY, GOLGA4, GOLGB1, GOLPH3L, GOLT1B, GON4L, GOPC, GOT1, GOT2, GPA33, GPAT4, GPCPD1, GPHN, GPHRA, GPR137, GPR18, GPS1, GPS2, GSAP, GSDMA, GSK3B, GSTK1, GSTZ1, GTF2H2C_2, GTF3A, GTF3C2, GTF3C3, GTPBP10, GTPBP8, GUCD1, GUF1, GUSB, GYG1, H2BC5, HACD4, HACL1, HADH, HADHB, HARBI1, HARS2, HAUS1, HAUS4, HAUS7, HAUS8, HBP1, HCFC1, HCFC2, HDAC10, HDAC6, HDAC7, HDAC8, HDHD2, HEATR3, HEATR5B, HECTD1, HELB, HELLS, HELQ, HELZ, HENMT1, HERC1, HERC3, HERC4, HERC6, HERPUD1, HEXA, HEXD, HGS, HIBADH, HIBCH, HINFP, HIP1, HKDC1, HLA-B, HLA-C, HLA-DMB, HLA-DQB1, HLA-E, HLA-F, HMBOX1, HMG20A, HMGCL, HMGCR, HMGCS1, HMGXB4, HNRNPA1L2, HNRNPA3, HNRNPAB, HNRNPC, HNRNPH1, HNRNPH3, HNRNPLL, HNRNPM, HNRNPR, HOOK3, HPS1, HPS4, HRAS, HSD17B14, HSD17B4, HSDL2, HSP90B1, HSPA14, HSPA9, HSPBAP1, IARS1, IARS2, ICOS, IDE, IDH1, IDH3B, IDNK, IDS, IFFO1, IFI27, IFI44, IFI44L, IFNAR2, IFT80, IFTAP, IGFLR1, IGHMBP2, IKBIP, IKBKB, IKBKE, IKZF1, IKZF5, IL15, IL16, IL18BP, IL18R1, IL18RAP, IL1RAP, IL2RA, IL2RG, IL4R, IL7R, ILF3, ILKAP, ILRUN, IMMP1L, IMMP2L, INCENP, INIP, INO80C, INO80E, INPP4A, INPP5K, INTS11, INTS12, INTS4, INTS6, INTS6L, INVS, IP6K2, IPO11, IPO5, IQCB1, IRAG2, IRAK4, IRF1, IRF3, IRF9, ISG20, ISOC2, IST1, ITCH, ITFG2, ITGAE, ITGB1, ITGB1BP1, ITGB2, ITGB3BP, ITGB7, ITPA, ITPR1, ITPR2, ITSN1, IVD, IVNS1ABP, IWS1, IZUMO4, JAML, JARID2, JHY, JMJD1C, JMJD7-PLA2G4B, JOSD2, KANSL3, KANTR, KARS1, KAT6A, KAT7, KATNBL1, KATNIP, KCNA3, KCTD20, KCTD9, KDM1A, KDM5A, KDM5C, KDSR, KHDC4, KIAA0319L, KIAA0408, KIAA0586, KIAA1191, KIAA1328, KIDINS220, KIF1B, KIF21A, KIF23, KIF5B, KIFBP, KIN, KIR2DL1, KIZ, KLC1, KLF12, KLHL2, KLHL20, KLHL24, KLHL28, KLHL7, KLRC1, KLRD1, KLRG1, KLRK1, KMT2C, KMT2E, KPNA1, KPNA5, KRABD4, KRIT1, KTN1, KXD1, KYAT3, KYNU, L3HYPDH, L3MBTL2, L3MBTL3, LAIR2, LAMP2, LARP4, LARP7, LAT2, LATS1, LCK, LCLAT1, LCOR, LDAF1, LDAH, LDLR, LDLRAD4, LENG8, LETMD1, LGALS9, LGMN, LIG1, LILRA2, LIN9, LINS1, LIPT1, LLGL2, LMAN2L, LMBR1L, LMF1, LMNB1, LMO7, LNPEP, LNPK, LPP, LRCH3, LRIG2, LRPPRC, LRR1, LRRC23, LRRC28, LRRC40, LRRC42, LSM14A, LST1, LTAP1, LTN1, LUC7L, LUC7L3, LY75-CD302, LY9, LY96, LYRM1, LYSMD3, LYST, MADD, MAN2A1, MAN2C1, MANBA, MAP2K5, MAP3K3, MAP3K4, MAP3K7CL, MAP4, MAP4K1, MAP4K5, MAP7D2, MAPDA, MAPKAPK3, MARCHF6, MARF1, MARK3, MAST3, MASTL, MAVS, MAX, MBD1, MBD5, MBIP, MBNL1, MBNL2, MBTD1, MBTPS1, MCCC1, MCCC2, MCEE, MCOLN2, MCPH1, MCRIP1, MCRS1, MCTP1, MCTP2, MDM4, MDN1, MDP1, MEAF6, MEAK7, MECP2, MECR, MED15, MED23, MELK, MEMO1, METTL13, METTL15, METTL17, METTL22, METTL23, METTL25, METTL26, METTL2B, METTL3, METTL6, MFF, MFN2, MFSD8, MGA, MGME1, MGST2, MIA2, MICAL1, MICAL2, MIER1, MIF4GD, MIGA1, MINDY3, MIPEP, MIS18BP1, MISO1, MITD1, MKKS, MKNK1, MLH1, MLLT10, MLX, MMAB, MMS19, MOB4, MON2, MORF4L1, MORF4L2, MORN3, MOSPD1, MOV10, MPC1, MPHOSPH9, MPI, MPPE1, MPV17, MR1, MRM3, MRNIP, MRPL2, MRPL22, MRPL38, MRPL55, MRPL9, MRPS28, MRPS31, MRPS9, MRRF, MRTFA, MRTFB, MS4A7, MSI2, MSL2, MSMO1, MTERF1, MTERF3, MTERF4, MTF1, MTFR1L, MTG1, MTHFD1, MTHFD2, MTHFS, MTHFSD, MTIF2, MTIF3, MTM1, MTMR2, MTMR8, MTNAP1, MTO1, MTR, MTRF1, MTRFR, MTRR, MTUS1, MUTYH, MVB12A, MVK, MX1, MX2, MYBL1, MYCBP2, MYEF2, MYG1, MYL6, MYL9, MYNN, MYO15B, MYO19, MYO5A, MYO9A, MYSM1, MZB1, N4BP2, N4BP2L1, N4BP2L2, NAA16, NAA35, NAA60, NAAA, NAALADL1, NABP1, NAE1, NANS, NAP1L4, NAPB, NAPEPLD, NARS1, NARS2, NASP, NBAS, NBN, NBPF15, NBPF8, NBR1, NCALD, NCAPG2, NCBP1, NCOA1, NCOA4, NCOA7, NCOR1, NCSTN, NDE1, NDFIP2, NDRG2, NDRG3, NDUFAF1, NDUFAF5, NDUFAF7, NDUFB5, NDUFV2, NDUFV3, NEDD1, NEDD9, NEK1, NELFA, NEU1, NEURL4, NFAT5, NFATC2, NFATC3, NFE2L1, NFKB1, NFKBIZ, NFRKB, NFS1, NFXL1, NFYA, NFYB, NGLY1, NICN1, NIN, NIPSNAP3B, NISCH, NKTR, NLRC3, NLRC5, NLRP3, NMD3, NME6, NME7, NMRK1, NMT2, NNT, NOD1, NOLC1, NONO, NOP58, NOSIP, NPAT, NPEPPS, NPIPB4, NPL, NPLOC4, NQO2, NR2C1, NRBF2, NRF1, NSD1, NSFL1C, NSMCE1, NSMCE2, NSMCE4A, NSRP1, NSUN4, NSUN6, NT5C2, NTAQ1, NTMT1, NTPCR, NUB1, NUBP1, NUBP2, NUBPL, NUDT22, NUDT7, NUDT9, NUF2, NUMB, NUP160, NUP188, NUP214, NUP35, NUP62, NUP88, NUP98, NUSAP1, NVL, OARD1, OAS1, OASL, OBSCN, OCIAD2, ODF2L, ODR4, OFD1, OGA, OGDH, OGFOD2, OGG1, OMA1, OPA1, OPN3, ORC3, ORC5, OSBPL2, OSBPL3, OSBPL8, OSBPL9, OTUD5, OXA1L, OXCT1, OXNAD1, OXR1, P2RX4, P2RX5, P2RX7, P4HA1, PAAF1, PABIR2, PABIR3, PABPC1, PABPC1L, PABPC4, PAK1IP1, PAK2, PAM, PAPOLA, PAPOLG, PAPSS1, PARL, PARN, PARP11, PARP12, PARP15, PARP2, PARP4, PARP8, PARPBP, PARVG, PASK, PATJ, PATL1, PAXX, PBX3, PCBP2, PCCA, PCGF1, PCGF3, PCLAF, PCM1, PCMTD2, PCNX1, PCNX2, PCNX3, PCNX4, PCSK7, PCYT1A, PDCD6, PDCD6IP, PDE3B, PDE4B, PDE4DIP, PDE7A, PDLIM2, PDPR, PDXDC1, PDZD11, PEBP1, PER1, PET117, PEX14, PEX19, PEX5, PFDN1, PFDN5, PGAP1, PGLS, PGPEP1, PGS1, PHACTR4, PHAF1, PHB1, PHB2, PHC1, PHC2, PHC3, PHF11, PHF3, PHKB, PHLDB3, PHOSPHO2-KLHL23, PHTF2, PHYKPL, PI4KA, PI4KB, PIAS1, PIAS2, PIBF1, PICALM, PIEZO1, PIGB, PIGF, PIGG, PIGK, PIGN, PIGQ, PIGT, PIGU, PIH1D1, PIK3CG, PIK3R4, PIN4, PIP4P2, PKP4, PLAAT3, PLAUR, PLEKHA1, PLEKHA3, PLEKHB2, PLEKHN1, PLK3, PLOD3, PLPP1, PLSCR1, PLSCR3, PM20D2, PMF1-BGLAP, PMM1, PMM2, PMPCB, PNISR, PNPLA8, POC1A, POC1B, POC5, POFUT1, POGLUT1, POGZ, POLB, POLD1, POLD4, POLDIP3, POLK, POLL, POLM, POLR1B, POLR1H, POLR2E, POLR2G, POLR3A, POLR3B, POLR3E, POM121C, POMGNT1, POMT1, POP5, PORCN, POU2F2, PPARA, PPARGC1B, PPFIA1, PPIA, PPIE, PPIL3, PPIP5K2, PPM1M, PPOX, PPP1R12A, PPP1R12B, PPP1R2, PPP1R21, PPP1R8, PPP2R2A, PPP2R2B, PPP2R5A, PPP2R5C, PPP3CC, PPP4R3A, PPP4R3B, PPP6C, PPP6R2, PPP6R3, PPWD1, PRC1, PRDM2, PRDX5, PREB, PREP, PRKAA1, PRKAB2, PRKACB, PRKCQ, PRKDC, PRKRA, PRKX, PRMT2, PRMT7, PRMT9, PROCA1, PRPF3, PRPF39, PRPF40A, PRPSAP2, PRR14L, PRR5L, PRRC2A, PRRC2C, PRSS16, PRUNE1, PSAT1, PSMA6, PSMB4, PSMC6, PSMD1, PSMD5, PSME2, PSME3, PSME3IP1, PTAR1, PTBP3, PTCD3, PTER, PTGES3, PTK2, PTP4A2, PTPA, PTPN2, PTPN22, PTPN4, PTPRC, PTRH2, PUM1, PUM2, PUS1, PWP2, PWWP2A, PXMP4, PXN, PXYLP1, PYHIN1, PYROXD1, PYROXD2, QDPR, R3HCC1L, R3HDM1, RAB28, RAB29, RAB2B, RAB31, RAB37, RAB5IF, RABEP2, RABGAP1L, RABGEF1, RABGGTB, RABL2A, RABL3, RAC2, RACGAP1, RAD17, RAD50, RAD51, RAD51B, RAD51D, RAD52, RAD54B, RAF1, RALGAPA1, RALY, RANBP2, RANGRF, RAP1GAP2, RAP2C, RAPGEF2, RASA1, RASAL3, RASGRP1, RASGRP2, RASSF4, RASSF7, RB1CC1, RBBP7, RBCK1, RBIS, RBM10, RBM15, RBM17, RBM27, RBM34, RBM39, RBM4, RBM41, RBM48, RBM5, RBM6, RBMS3, RBMX, RC3H1, RCHY1, RCOR3, RELCH, RER1, RERE, REV1, REV3L, RFC5, RFX3, RGL1, RGL2, RHBDD1, RHNO1, RHOA, RHOC, RHOQ, RHOT1, RHOT2, RIC3, RIC8B, RICTOR, RILPL2, RINT1, RIOK1, RIPK2, RIPOR2, RLF, RLIM, RMDN1, RMP64, RNF121, RNF14, RNF166, RNF167, RNF170, RNF19A, RNF213, RNF214, RNF216, RNF31, RNF34, RNF38, RNF7, RNFT1, RNPEP, RORA, RORC, RPAIN, RPE, RPGR, RPL17, RPL3, RPL5, RPL6, RPL7A, RPN2, RPP14, RPP38, RPRD1A, RPRD1B, RPS3, RPSA2, RPUSD3, RRAGB, RREB1, RSPRY1, RSRC2, RSRP1, RTN4, RTTN, RUFY3, RWDD1, RWDD2B, RWDD3, RXRB, RXYLT1, RYR1, S100A6, S100PBP, SAFB, SAFB2, SAMD8, SAMD9, SAMD9L, SANBR, SAP130, SAR1A, SASS6, SAT1, SAT2, SAXO4, SAXO6, SBF1, SCAMP1, SCAPER, SCLT1, SCMH1, SCML4, SCPEP1, SCRN2, SDAD1, SDCCAG8, SDHA, SDHAF2, SDR39U1, SEC11A, SEC14L1, SEC16A, SEC22C, SEC24C, SEC31A, SECISBP2L, SELENOO, SEMA4D, SENP1, SENP6, SENP7, SEPSECS, SEPTIN11, SEPTIN6, SERGEF, SERINC5, SERPINA1, SETD4, SETD5, SETD9, SETDB1, SETDB2, SETMAR, SF1, SF3B1, SF3B3, SFI1, SFSWAP, SFXN4, SGCB, SGO1, SGSM3, SH2D1B, SH2D3C, SH3BP5, SH3YL1, SHLD1, SHMT2, SHOC2, SHPRH, SHQ1, SIDT1, SIGLEC1, SIGLEC7, SIKE1, SIN3A, SIRPB1, SIRPG, SIRT1, SIRT2, SIRT5, SIT1, SKIC3, SLAMF1, SLC11A2, SLC12A6, SLC12A9, SLC17A3, SLC18B1, SLC20A1, SLC25A12, SLC25A17, SLC25A19, SLC25A26, SLC25A35, SLC25A38, SLC25A51, SLC29A1, SLC2A3, SLC30A6, SLC35B3, SLC35D1, SLC35D2, SLC35D4, SLC36A4, SLC37A3, SLC37A4, SLC38A1, SLC38A2, SLC38A6, SLC38A9, SLC39A11, SLC39A6, SLC39A9, SLC41A3, SLC43A1, SLC4A1AP, SLC4A5, SLC50A1, SLC66A2, SLC66A3, SLC67A1, SLC67A2, SLC7A6, SLC7A7, SLC9A6, SLC9A8, SLC9A9, SLC9B1, SLF2, SLFN12, SLFN13, SLMAP, SLTM, SLX4IP, SMAD4, SMAP1, SMAP2, SMARCA2, SMARCA4, SMARCC1, SMARCC2, SMC2, SMC4, SMCHD1, SMG7, SMN1, SMN2, SMNDC1, SMPD4, SMPDL3A, SMU1, SMUG1, SMURF2, SMYD3, SNAP23, SNRK, SNRNP70, SNRPA, SNRPA1, SNU13, SNX10, SNX13, SNX14, SNX17, SNX19, SNX29, SNX4, SORL1, SOS1, SP100, SP110, SP140, SP140L, SP2, SPAG16, SPATS2, SPECC1L, SPEF2, SPEN, SPG11, SPICE1, SPIN1, SPIN3, SPOP, SPPL2A, SPRYD3, SPRYD7, SRBD1, SREK1, SRP54, SRP68, SRPK1, SRPK2, SRRM1, SRSF1, SRSF10, SRSF11, SRSF2, SRSF6, SRSF7, SSBP2, SSBP4, ST6GAL1, ST6GALNAC1, ST7L, STAG2, STAMBP, STAMBPL1, STARD5, STARD7, STARD9, STAT3, STAT5A, STAT5B, STAT6, STAU1, STAU2, STK16, STK3, STK36, STPG1, STX16, STX18, STX2, STYX, STYXL1, SUCLA2, SUCLG2, SUDS3, SUGP2, SULF2, SUMF2, SUPT20H, SYNE2, SYNJ1, SYNRG, SYTL1, SYTL2, SYTL3, SZRD1, TADA2A, TAF1, TAF11, TAF1B, TAF1D, TAF2, TAF8, TAGAP, TAMM41, TANGO2, TANK, TAPBPL, TARBP1, TARS2, TASP1, TAX1BP1, TBC1D19, TBC1D2, TBC1D31, TBC1D32, TBC1D5, TBC1D7, TBCCD1, TBCD, TBCE, TBCK, TBK1, TC2N, TCEANC, TCERG1, TCF19, TCF25, TCF7, TCF7L2, TCFL5, TCOF1, TCP11L2, TCTN3, TDP1, TDRKH, TEC, TECPR1, TEFM, TERF1, TES, TESK1, TESPA1, TET1, TET2, TEX10, TEX264, TFRC, TGDS, TGFBR3, TGOLN2, THADA, THAP1, THAP12, THAP6, THAP9, THEM4, THEMIS, THEMIS2, THOC1, THOC2, THRAP3, THTPA, THUMPD2, TIA1, TIAL1, TIMCC, TIMM8B, TIMM9, TINF2, TM2D3, TM6SF1, TM9SF4, TMBIM1, TMCO4, TMCO6, TMED5, TMEM116, TMEM126A, TMEM126B, TMEM131L, TMEM138, TMEM14B, TMEM150A, TMEM161B, TMEM164, TMEM170A, TMEM175, TMEM176B, TMEM18, TMEM209, TMEM214, TMEM218, TMEM222, TMEM230, TMEM234, TMEM237, TMEM248, TMEM25, TMEM267, TMEM38B, TMEM62, TMEM63A, TMEM69, TMEM91, TMEM94, TMPO, TMTC4, TMUB2, TMX2, TMX3, TNFRSF14, TNFSF13B, TNIP1, TNRC6A, TNRC6B, TOE1, TOGARAM1, TOM1L2, TOMM40, TOP2B, TOP3B, TOR1AIP1, TP53, TP53BP1, TPD52, TPD52L2, TPGS2, TPP2, TPRKB, TPT1, TRA2A, TRABD2A, TRAF3IP3, TRAF5, TRANK1, TRAPPC13, TRAPPC2, TRAPPC6B, TRAPPC9, TRDMT1, TRERF1, TRIM16, TRIM23, TRIM25, TRIM33, TRIM38, TRIP11, TRIP12, TRIP4, TRMO, TRMT10B, TRMT11, TRMT2B, TRMT61B, TRMU, TRNT1, TRPS1, TRPV2, TSC1, TSEN2, TSLIG1, TSPAN32, TSPAN5, TSR2, TSTD1, TTC13, TTC14, TTC21B, TTC27, TTC3, TTC38, TTC39C, TTC5, TTI1, TTI2, TTLL5, TTPAL, TUBD1, TUBE1, TUBGCP4, TUBGCP5, TUBGCP6, TUT4, TUT7, TVP23C-CDRT4, TXK, TXNRD1, TYK2, U2AF1, U2AF1L4, U2SURP, UAP1, UBA5, UBA7, UBAC2, UBAP2L, UBE2B, UBE2C, UBE2Q2, UBE2W, UBE3A, UBE3B, UBE4A, UBR2, UBR5, UBTF, UCKL1, UFD1, UGCG, UGP2, UHRF2, UIMC1, ULK4, UMPS, UNC13D, UNK, UPF2, UPF3A, UPP1, UPRT, UQCC2, UQCC6, USP15, USP19, USP20, USP21, USP25, USP28, USP33, USP34, USP4, USP48, USP53, USP8, USP9X, USPL1, UTP4, UTP6, UVRAG, UXS1, VAMP4, VAPB, VCF1, VCPKMT, VDAC2, VEZF1, VEZT, VIRMA, VNN2, VPS11, VPS13B, VPS13C, VPS13D, VPS18, VPS29, VPS35L, VPS41, VPS52, VPS53, VPS8, VWA7, VWA8, WAC, WARS1, WASHC1, WASHC2C, WASHC3, WBP1, WDFY1, WDR20, WDR26, WDR37, WDR44, WDR59, WDR70, WDR74, WDR76, WDR89, WDSUB1, WHAMM, WIPI1, WNK1, WNT10B, WSB1, WWOX, WWP1, WWP2, XAF1, XPNPEP1, XPNPEP3, XPO4, XPO6, XPR1, XRRA1, XYLT2, YAF2, YBX3, YDJC, YEATS2, YEATS4, YIPF1, YIPF6, YPEL5, YTHDC1, YWHAZ, ZBP1, ZBTB20, ZBTB24, ZBTB25, ZBTB35, ZBTB37, ZBTB40, ZBTB49, ZC2HC1A, ZC3H11A, ZC3H14, ZC3H18, ZC3HAV1, ZCCHC10, ZCCHC2, ZCCHC7, ZCCHC8, ZDBF2, ZDHHC17, ZDHHC18, ZDHHC20, ZDHHC6, ZDHHC7, ZEB1, ZEB2, ZFAND4, ZFAND5, ZFP57, ZFP62, ZFR, ZFX, ZFYVE16, ZFYVE9, ZKSCAN5, ZMYM1, ZMYM2, ZMYM4, ZMYM5, ZMYND8, ZNF101, ZNF106, ZNF138, ZNF140, ZNF142, ZNF146, ZNF155, ZNF195, ZNF222, ZNF226, ZNF232, ZNF234, ZNF25, ZNF254, ZNF256, ZNF257, ZNF26, ZNF260, ZNF266, ZNF268, ZNF273, ZNF277, ZNF28, ZNF280D, ZNF283, ZNF287, ZNF292, ZNF3, ZNF30, ZNF322, ZNF326, ZNF333, ZNF33A, ZNF33B, ZNF34, ZNF345, ZNF346, ZNF35, ZNF350, ZNF384, ZNF397, ZNF419, ZNF420, ZNF426, ZNF429, ZNF43, ZNF430, ZNF438, ZNF45, ZNF451, ZNF468, ZNF484, ZNF512, ZNF518A, ZNF528, ZNF559, ZNF561, ZNF566, ZNF567, ZNF569, ZNF570, ZNF573, ZNF585B, ZNF609, ZNF611, ZNF614, ZNF620, ZNF626, ZNF644, ZNF655, ZNF664, ZNF680, ZNF683, ZNF691, ZNF692, ZNF706, ZNF708, ZNF717, ZNF737, ZNF75D, ZNF76, ZNF786, ZNF79, ZNF816, ZNF827, ZNF83, ZNF85, ZNF875, ZNG1E, ZNG1F, ZNHIT1, ZSCAN32, ZSWIM5, ZSWIM8, ZZZ3
Column: Data_Sheet_2.xlsx-Differentially_expressed_SE-GeneID; Data_Sheet_2.xlsx-Differentially_expressed_SE-geneSymbol
Caption: Click here for additional data file

Genes (789): A2M, AAK1, AAMP, AARSD1, ABCC5, ABCD4, ABCE1, ABLIM1, ACACB, ACBD4, ACCS, ACTR6, ACTR8, ADAM15, ADAM17, ADAT2, ADGRE5, ADPGK, AFDN, AFG2A, AGPAT4, AGTPBP1, AIRIM, AK1, AK9, AKAP10, AKTIP, ALAD, ALDH18A1, ALDH6A1, ALG12, ALG13, ALKBH1, ALKBH2, ALKBH6, ALS2CL, AMPD3, AMZ2, ANKRD11, ANKRD28, ANKRD36B, ANKRD36C, ANKZF1, ANO9, AP1B1, AP1G2, AP1M1, APBB3, API5, APOBEC3H, APOO, ARAP1, ARAP2, ARFGEF1, ARFIP2, ARFRP1, ARHGAP19, ARHGAP25, ARHGAP9, ARHGEF6, ARID3B, ARL4A, ARMC8, ARPC1B, ASB1, ASCC3, ATF6B, ATF7IP, ATF7IP2, ATM, ATP10D, AZIN1, B4GALT3, BAZ1A, BBS2, BCL7B, BCLAF3, BCOR, BCS1L, BLOC1S2, BLOC1S6, BLTP2, BMAL1, BPTF, BRD3, BRD7, BRD8, BSDC1, BTLA, BTN3A1, BTN3A3, C15orf40, C1orf54, C5orf22, C6orf62, CALHM2, CAP1, CAPN3, CAPRIN2, CARD11, CARD8, CARS1, CBLL1, CBX5, CC2D1B, CCDC138, CCDC47, CCDC66, CCDC82, CCDC93, CCL4L2, CCNL2, CCNQ, CD226, CDADC1, CDC16, CDC27, CDC42SE1, CDCA7L, CDK13, CEACAM21, CENPE, CENPM, CEP135, CEP192, CEP290, CEP70, CEP95, CFAP410, CHCHD6, CHD3, CHD4, CHD8, CHFR, CHTOP, CIAPIN1, CIDEB, CLEC2D, CLK2, CNN2, COG4, COMMD9, COPS2, COX11, COX15, COX18, COX4I1, CPLANE1, CPNE1, CPSF1, CPSF4, CRNKL1, CRTC2, CS, CSF1R, CSNK1G3, CSTPP1, CWF19L1, CYB5R1, CYRIA, DAGLB, DAXX, DBNL, DCAF4, DCAF8, DDB2, DDHD2, DDIT3, DDX23, DDX39A, DDX49, DDX5, DDX51, DDX54, DDX55, DDX6, DDX60L, DECR1, DEF8, DENND1C, DENND2D, DENND4C, DERL2, DGKA, DGKD, DGLUCY, DHRS1, DHRS12, DMAP1, DMTF1, DNAH1, DNAJC13, DNAJC4, DNASE1, DNM2, DNPH1, DOCK10, DOCK2, DPAGT1, DPEP2, DPH7, DPP3, DPP9, DUS1L, DUSP12, DXO, DYNC2LI1, DYRK4, E4F1, ECD, EDRF1, EEF1A1, EEF1AKMT2, EEF1D, EEIG1, EIF2B2, EIF2B4, EIF4A2, EIF4G3, EIF5, ELMO2, ELP4, EMC1, EMC9, ENO3, ENOSF1, ENTPD4, ENTPD6, EP400, EPS15L1, ESYT1, EVL, EXOSC10, FAM111A, FAM217B, FAM222B, FAM228B, FAM24B, FAM89B, FANCD2, FBXL5, FBXO7, FCGR2A, FCHO1, FCRL3, FCRL6, FDXR, FGD3, FIRRM, FKBP7, FLT3LG, FRA10AC1, FSAF1, FUS, G3BP1, GAB3, GATA3, GBF1, GCDH, GGT7, GIMAP6, GLCCI1, GLI4, GLMN, GLYR1, GMFB, GMPPA, GMPR2, GNLY, GNPAT, GOLGB1, GPANK1, GPR137, GRK2, GRK6, GSTP1, GUK1, GUSB, GZMB, HACD4, HARS2, HAUS7, HAUS8, HBS1L, HCFC1R1, HDAC4, HDHD3, HEATR9, HEXA, HLA-B, HLA-C, HLA-DQA1, HLA-E, HLA-F, HLTF, HMBOX1, HNRNPA3, HNRNPC, HNRNPK, HNRNPR, HPS4, HPS5, HSP90AA1, HSPA14, HSPA4, HSPBP1, HUWE1, IDH1, IFFO1, IFI27, IFT122, IFT88, IMMP1L, IMMT, INO80E, INTS13, IRAG2, ISOC2, ITGAM, ITGB2, ITPR3, JADE2, JKAMP, JMJD6, JOSD2, KANSL3, KDM4C, KDM5C, KLHDC1, KLHDC4, KLHL27, KLRC1, KMT2C, KMT2E, KRCC1, KRIT1, LAIR1, LARP7, LCOR, LCP2, LDAF1, LILRB3, LMBR1L, LMF2, LRBA, LSM7, LSP1, LST1, LUC7L, LUC7L3, LY6E, LYPLA1, MALSU1, MAN1B1, MAN2C1, MAP4K4, MAP9, MARF1, MARK3, MASTL, MBD1, MBIP, MCCC1, MEAF6, MECR, MED24, MED8, MEF2C, MEF2D, METTL17, METTL26, METTL9, MGA, MICAL1, MIEF1, MIER3, MINDY2, MINK1, MITD1, MKNK2, MMS19, MORF4L2, MPHOSPH9, MPPE1, MPV17, MRM2, MRPL55, MRPS31, MRS2, MSH3, MSTO1, MTFMT, MTFP1, MTFR1L, MUTYH, MVP, MYO19, MYO1F, NAA50, NAB1, NAT9, NBPF1, NCAPH2, NCOA6, NDUFAF1, NDUFV2, NEK2, NELL2, NEMF, NEU1, NEURL4, NFATC3, NFRKB, NFYC, NICN1, NIF3L1, NIN, NISCH, NLRC5, NOD1, NOL10, NOP16, NOP2, NOP58, NPDC1, NPLOC4, NPRL2, NR1H2, NR2C1, NRF1, NSMAF, NSMCE4A, NSUN5, NUDT4, NUP85, NUP98, NUSAP1, NVL, OGG1, OSBPL1A, OSBPL2, OSBPL7, OSGEP, OTUD4, OTUD6B, OXCT1, PABIR2, PABPC1, PAK1IP1, PAM, PAN2, PANK4, PARL, PARP2, PATL1, PATL2, PCBP2, PCID2, PEX10, PEX6, PFDN5, PFN2, PGGHG, PHC1, PHC3, PHF20L1, PHF21A, PHTF2, PHYKPL, PIGB, PIGT, PIH1D1, PIK3CD, PIK3R5, PLA2G15, PLAA, PLCG1, PNKD, PNPT1, POC1B-GALNT4, POLD2, POLM, POLR1B, POLR3E, PON2, POU2F2, PPIL4, PPOX, PPP1R21, PPP6R2, PPP6R3, PRF1, PRKACB, PRKDC, PRR13, PRRC2B, PRXL2A, PRXL2B, PSD4, PSMA1, PSMB9, PSMC6, PSME2, PSTPIP1, PTCD3, PTPN11, PTPN22, PTPN6, PTPN7, PXN, PYHIN1, PYROXD2, QTRT2, R3HDM1, RAB4A, RABGGTA, RACK1, RAD51C, RALB, RALGAPB, RANBP1, RARS2, RASAL3, RASGRP2, RASSF4, RBBP5, RBM12, RBM19, RBM33, RBM34, RBM6, RBMS1, RBMS3, REPS1, RESF1, REV1, REXO1, RFC1, RGL2, RGL4, RGS16, RHOC, RHOT2, RHPN1, RIC3, RIC8A, RICTOR, RINT1, RIOK1, RMDN1, RNASEH1, RNF111, RNF121, RNF19B, RNF44, RNH1, RNPEPL1, ROBO3, ROGDI, RPL17, RPL22L1, RPL3, RPL6, RPS15A, RPUSD3, RUSC1, RWDD2B, S100A6, SAAL1, SAFB, SAMD3, SAMHD1, SAR1A, SART1, SAXO6, SCAMP3, SCMH1, SCNM1, SCYL1, SCYL3, SDCCAG8, SEC11C, SEC22C, SEC31B, SECISBP2, SEPTIN1, SERBP1, SERINC5, SERPINB9, SERPINE2, SETDB1, SFI1, SGSM2, SGSM3, SH2D2A, SIK3, SIRT2, SIT1, SLA2, SLC25A39, SLC26A6, SLC35A2, SLC35B1, SLC35B3, SLC35H1, SLC38A12, SLC38A5, SLC38A7, SLC39A13, SLC43A3, SLC75A1, SLTM, SLX4IP, SMARCA4, SMARCC1, SMARCC2, SMC2, SMC4, SMYD4, SNRNP70, SNRPA1, SNRPN, SOD2, SPCS2, SPOP, SPOUT1, SRI, SRRM1, SRSF10, STAT1, STAT3, STAT4, STK16, STRN4, STXBP4, STYXL1, SUGT1, SUPT20H, SUPT7L, SYNE1, SYNE2, SYNGAP1, SYNRG, SYTL2, SYTL3, SYVN1, SZT2, TAF1D, TAF9, TAGAP, TARBP2, TATDN3, TBC1D10C, TBK1, TBP, TCF12, TCIRG1, TCTN2, TFE3, THADA, THOC2, THRAP3, TIA1, TINF2, TLK2, TM7SF3, TMC8, TMEM128, TMEM131, TMEM134, TMEM161B, TMEM183A, TMEM218, TMEM219, TMEM38B, TMEM50B, TMEM63A, TMEM91, TMX2, TNIP1, TNK1, TNPO2, TOE1, TOPBP1, TPR, TPRKB, TRABD, TRAF3IP3, TRAF5, TRAPPC13, TRERF1, TRIM26, TRIP12, TRMT13, TRMT61B, TSC1, TSC2, TSG101, TTF2, TUBD1, TUBE1, TUBGCP5, TUT4, TYK2, TYMP, U2AF1, U2AF1L4, UBA7, UBAP2L, UBR1, UBR2, UBR4, UBXN2B, UIMC1, UPF3A, UQCRB, USP15, USP19, USP37, USP4, USP48, UTP4, UTS2, VAMP1, VEGFB, VNN2, VPS13B, VPS45, VPS52, VPS8, WAPL, WASHC4, WBP1, WDR13, WDR7, WDR70, WDR83, WNK1, XPO4, XPO6, YIPF3, YTHDC1, YWHAZ, YY1AP1, ZBED5, ZBTB17, ZBTB20, ZBTB37, ZBTB48, ZC3H12A, ZC3H13, ZCCHC18, ZDHHC6, ZFAND1, ZFP90, ZMAT3, ZMYND8, ZNF133, ZNF143, ZNF160, ZNF177, ZNF18, ZNF20, ZNF200, ZNF227, ZNF23, ZNF250, ZNF266, ZNF286A, ZNF3, ZNF302, ZNF311, ZNF335, ZNF33A, ZNF44, ZNF493, ZNF528, ZNF557, ZNF561, ZNF587, ZNF664, ZNF692, ZNF75D, ZNF773, ZNF780A, ZNF846, ZRSR2, ZSCAN32, ZSWIM8
Column: Data_Sheet_5.xlsx-Differentially_expressed_A3SS-GeneID; Data_Sheet_5.xlsx-Differentially_expressed_A3SS-geneSymbol
Caption: Click here for additional data file

Paper: PMC5466981 (part 2 of 2)
